Gene lists read by software from the paper's tables and supplementary files (Rummagene). Names were converted to human gene symbols, whatever the organism studied; row order is not kept.

Genes (94): ACTG1, ADCY1, ATP2B2, BDP1, BSND, CABP2, CCDC50, CDH23, CEACAM16, CIB2, CLDN14, CLIC5, COCH, COL11A2, COL4A6, CRYM, DCDC2, DIABLO, DIAPH1, DIAPH3, DMXL2, DSPP, ELMOD3, EPS8, ESPN, ESRRB, EYA4, GIPC3, GJA1, GJB2, GJB3, GJB6, GPSM2, GRHL2, GRXCR1, GSDME, HGF, HOMER2, ILDR1, KARS1, KCNQ4, LHFPL5, LOXHD1, LRTOMT, MARVELD2, MET, MSRB3, MYH14, MYH9, MYO15A, MYO3A, MYO6, MYO7A, NARS2, NLRP3, OSBPL2, OTOA, OTOF, OTOG, OTOGL, P2RX2, PCDH15, PDE1C, PJVK, PNPT1, POU3F4, POU4F3, PRPS1, PTPRQ, RDX, RIPOR2, SERPINB6, SIX1, SLC17A8, SLC22A4, SLC26A4, SLC26A5, SLITRK6, SMPX, STRC, SYNE4, TBC1D24, TECTA, TJP2, TMC1, TMIE, TMPRSS3, TNC, TPRN, TRIOBP, TSPEAR, USH1C, WFS1, WHRN
Column: MGG3-10-e1866-s001.xlsx-Sheet1-Supporting_Information_Table_1_Non-syndromic_hearing_loss_gene_panel_Illumina_TruSight_One_Expanded_sequence_panel_used_for_family_FINHEAR2_95_genes
Caption: 95 NSHI gene panel (Illumina TruSight One Expanded sequence panel) was used (see Table **S1**)  Table S1  Click here for additional data file

Paper: PMC8922966
